Paper: PMC11414577
Gene lists read by software from the paper's tables and supplementary files (Rummagene). Names were converted to human gene symbols, whatever the organism studied; row order is not kept.

Column: main.nxml-Table_3-Symbol
Genes (26): AFP, BIRC5, CD38, CDKN3, CHMP4C, DDIT4, E2F2, EZH2, GGCT, KIF2C, LGALS3, LPAR1, MAPK8IP2, MAZ, MMP11, NOX4, NUPR1, PBK, PDCD6, PLK1, PTGS2, SRPX, TNK2, TP63, TRIB3, UBE2C

Column: mmc1.xlsx-Table_S1-Unnamed_1
Genes (568): AATF, ABL1, ACAA2, ACKR3, ACVR1, ACVR1B, ADORA1, AEN, AGT, AGTR2, AIFM1, AKT1, ANXA6, APAF1, APPL1, AR, ARHGEF2, ARL6IP5, ARMC10, ARRB2, ASAH2, ATF3, ATF4, ATM, ATP2A1, ATP2A3, ATP5IF1, AVP, BAD, BAG3, BAG5, BAG6, BAK1, BAX, BBC3, BCAP31, BCL10, BCL2, BCL2A1, BCL2L1, BCL2L10, BCL2L11, BCL2L12, BCL2L14, BCL2L2, BCL3, BCLAF1, BDKRB2, BDNF, BECN1, BID, BIK, BIRC6, BLOC1S2, BMF, BMP4, BMP5, BMPR1B, BNIP3, BNIP3L, BOK, BRCA1, BRCA2, BRSK2, BTK, CAAP1, CASP1, CASP10, CASP12, CASP2, CASP3, CASP4, CASP5, CASP8, CASP8AP2, CASP9, CAV1, CCAR2, CCK, CD14, CD24, CD27, CD28, CD38, CD3E, CD44, CD5, CD70, CD74, CDIP1, CDKN1A, CDKN2D, CEBPB, CFLAR, CHAC1, CHCHD10, CHEK2, CIB1, CIDEB, CLU, COA8, COL2A1, CRADD, CREB3, CREB3L1, CRH, CRIP1, CSF2, CSNK2A1, CSNK2A2, CTH, CTNNA1, CTSC, CTTN, CUL1, CUL2, CUL3, CUL4A, CUL5, CX3CL1, CX3CR1, CXCL12, CYLD, CYP1B1, DAB2IP, DAP, DAP3, DAPK1, DAPK2, DAPK3, DAPL1, DAXX, DBH, DCC, DDIAS, DDIT3, DDIT4, DDX3X, DDX47, DDX5, DEDD, DEDD2, DELE1, DEPTOR, DIABLO, DIDO1, DNAJA1, DNAJC10, DNM1L, DPF2, DYRK2, E2F1, E2F2, EDA2R, EIF2AK3, ELL3, ENO1, EP300, EPHA2, EPO, ERBB3, ERCC6, ERN1, ERN2, ERO1A, ERP29, EYA1, EYA2, EYA3, EYA4, FADD, FAF1, FAIM, FAIM2, FAM162A, FAS, FASLG, FASTK, FBH1, FBXW7, FEM1B, FGA, FGB, FGF10, FGFR1, FGFR3, FGG, FHIT, FIGNL1, FIS1, FNIP2, FSTL1, FXN, FYN, FZD9, G0S2, GABARAP, GATA1, GATA4, GCLM, GDNF, GFRAL, GGCT, GHITM, GNAI2, GNAI3, GPER1, GPX1, GRINA, GSDME, GSK3A, GSK3B, GSKIP, GSTP1, GZMB, HDAC1, HERPUD1, HGF, HIC1, HIF1A, HINT1, HIP1, HIP1R, HIPK1, HIPK2, HMGB2, HMOX1, HNRNPK, HRAS, HRK, HSPA1A, HSPA1B, HSPB1, HTRA2, HTT, HYAL2, HYOU1, ICAM1, IFI16, IFI27, IFI27L1, IFI27L2, IFI6, IFNB1, IFNG, IGF1, IKBKE, IL12A, IL19, IL1A, IL1B, IL2, IL20RA, IL33, IL4, IL6R, IL7, INCA1, ING2, ING5, INHBA, INHBB, INS, ITGA6, ITGAM, ITGAV, ITM2C, ITPR1, ITPRIP, IVNS1ABP, JAK2, JMY, JUN, KDM1A, KITLG, KRT18, KRT8, LCK, LGALS12, LGALS3, LRRK2, LTBR, LY96, MADD, MAEL, MAGEA3, MAP2K5, MAP3K5, MAPK7, MAPK8, MAPK8IP1, MAPK8IP2, MAPK9, MARCHF7, MAZ, MCL1, MDM2, MELK, MFF, MIF, MKNK2, MLH1, MLLT11, MMP9, MNT, MOAP1, MPV17L, MSH2, MSH6, MSX1, MUC1, MUL1, MYBBP1A, NACC2, NANOS3, NBN, NCK1, NCK2, NDUFA13, NDUFS3, NFATC4, NFE2L2, NGF, NGFR, NHERF1, NKX3-1, NLE1, NME5, NMT1, NOC2L, NOG, NOL3, NONO, NOS3, NOX1, NR4A2, NUPR1, OPA1, P2RX4, P2RX7, P4HB, PAK2, PAK5, PARK7, PARP1, PARP2, PAWR, PCGF2, PDCD10, PDCD5, PDCD6, PDIA3, PDK1, PDK2, PDPK1, PDX1, PEA15, PELI3, PERP, PF4, PHIP, PHLDA3, PIAS4, PIDD1, PIH1D1, PIK3R1, PINK1, PLAGL2, PLAUR, PLEKHF1, PLSCR3, PMAIP1, PML, POLB, POU4F1, POU4F2, PPARD, PPIA, PPIF, PPM1F, PPP1CA, PPP1R13B, PPP1R15A, PPP2R1B, PPP3CC, PPP3R1, PRDX2, PRELID1, PRKCA, PRKCD, PRKDC, PRKN, PRKRA, PRODH, PSEN1, PSMD10, PSME3, PTEN, PTGIS, PTH, PTPMT1, PTPN1, PTPN2, PTPRC, PTTG1IP, PYCARD, QARS1, RACK1, RAF1, RB1, RB1CC1, RBCK1, RELA, RET, RFFL, RHOT1, RHOT2, RIPK1, RIPK3, RNF183, RNF186, RNF34, RNF41, RPL11, RPL26, RPS27L, RPS3, RPS6KB1, RPS7, RRP8, RTKN2, RTL10, S100A8, S100A9, SCG2, SCN2A, SCRT2, SELENOK, SELENOS, SENP1, SEPTIN4, SERINC3, SERPINE1, SFN, SFPQ, SFRP1, SFRP2, SGMS1, SGPL1, SGPP1, SH3RF1, SHH, SHISA5, SIAH1, SIAH2, SIRT1, SIVA1, SKIL, SLC25A5, SLC35F6, SMAD3, SNAI1, SNAI2, SNW1, SOD1, SOD2, SORT1, SP100, SRC, SRPX, SST, SSTR3, STK11, STK24, STK25, STK3, STK4, STRADB, STX4, STYXL1, SYVN1, TAF9, TAF9B, TCF7L2, TERT, TFDP1, TFDP2, TFPT, TGFB1, TGFB2, TGFBR1, THBS1, TICAM1, TICAM2, TIMM50, TIMP3, TLR3, TLR4, TM2D1, TMBIM1, TMBIM6, TMC8, TMEM102, TMEM109, TMEM117, TMEM14A, TMEM161A, TNF, TNFAIP3, TNFRSF10A, TNFRSF10B, TNFRSF10C, TNFRSF12A, TNFRSF1A, TNFRSF1B, TNFRSF25, TNFSF10, TNFSF12, TOPORS, TP53, TP53BP2, TP63, TP73, TPD52L1, TPT1, TRADD, TRAF1, TRAF2, TRAF7, TRAP1, TRIAP1, TRIB3, TRIM32, TRIM39, TXNDC12, TYROBP, UACA, UBB, UBE2K, UBE4B, UBQLN1, UMOD, UNC5B, URI1, USP28, USP47, VDAC2, VNN1, WDR35, WNT4, WWOX, XBP1, YAP1, YBX3, YWHAB, YWHAE, YWHAG, YWHAH, YWHAQ, YWHAZ, ZC3HC1, ZDHHC3, ZMYND11, ZNF205, ZNF385A, ZNF385B, ZNF622, ZSWIM2

Column: mmc1.xlsx-Table_S1-Unnamed_2
Genes (51): AIM2, BAK1, BAX, CASP1, CASP3, CASP4, CASP5, CASP6, CASP8, CASP9, CHMP2A, CHMP2B, CHMP3, CHMP4A, CHMP4B, CHMP4C, CHMP6, CHMP7, CYCS, ELANE, GPX4, GSDMA, GSDMB, GSDMC, GSDMD, GSDME, GZMB, HMGB1, IL18, IL1A, IL1B, IL6, IRF1, IRF2, NLRC4, NLRP1, NLRP2, NLRP3, NLRP6, NLRP7, NOD1, NOD2, PJVK, PLCG1, PRKACA, PYCARD, SCAF11, TIRAP, TNF, TP53, TP63

Column: mmc1.xlsx-Table_S1-Unnamed_3
Genes (87): ABCC1, ACACA, ACO1, ACSF2, ACSL1, ACSL3, ACSL4, ACSL5, ACSL6, AIFM2, AKR1C1, AKR1C2, AKR1C3, ALOX12, ALOX15, ALOX5, ATG5, ATG7, ATP5MC3, BACH1, CARS1, CBS, CD44, CHAC1, CISD1, CP, CRYAB, CS, CYBB, DPP4, EMC2, FADS2, FANCD2, FDFT1, FTH1, FTL, FTMT, G6PD, GCLC, GCLM, GLS2, GOT1, GPX4, GSS, HMGCR, HMOX1, HSBP1, HSPB1, IREB2, KEAP1, LPCAT3, MAP1LC3A, MAP1LC3B, MAP1LC3C, MT1G, NCOA4, NFE2L2, NFS1, NOX1, NQO1, OTUB1, PCBP1, PCBP2, PEBP1, PGD, PHKG2, PRNP, PROM2, PTGS2, RPL8, SAT1, SAT2, SLC11A2, SLC1A5, SLC39A14, SLC39A8, SLC3A2, SLC40A1, SLC7A11, SQLE, STEAP3, TF, TFRC, TP53, VDAC2, VDAC3, ZEB1

Column: mmc1.xlsx-Table_S1-Unnamed_4
Genes (365): ABL1, ABL2, ACER2, ADRA1A, ADRB2, AKT1, AMBRA1, ATF6, ATG101, ATG13, ATG14, ATG2A, ATG2B, ATG5, ATG7, ATM, ATP13A2, ATP6V0A1, ATP6V0A2, ATP6V0B, ATP6V0C, ATP6V0D1, ATP6V0D2, ATP6V0E1, ATP6V0E2, ATP6V1A, ATP6V1B1, ATP6V1B2, ATP6V1C1, ATP6V1C2, ATP6V1D, ATP6V1E1, ATP6V1E2, ATP6V1G1, ATP6V1G2, ATP6V1H, AUP1, BAD, BAG3, BCL2, BCL2L11, BECN1, BMF, BNIP3, BNIP3L, BOK, C9orf72, CALCOCO2, CAMKK2, CAPN1, CAPNS1, CASP1, CASP3, CDC37, CDK5, CDK5R1, CHMP4A, CHMP4B, CISD2, CLEC16A, CLN3, CLU, CPTP, CSNK2A2, CTSA, CTTN, DAP, DAPK1, DAPK2, DAPK3, DAPL1, DCN, DDIT3, DDRGK1, DEPDC5, DEPP1, DHRSX, DNM1L, DRAM1, DRAM2, EEF1A1, EEF1A2, EIF2AK4, EIF4G1, EIF4G2, ELAPOR1, EP300, EPM2A, ERCC4, ERN1, EXOC1, EXOC4, EXOC7, EXOC8, FBXL2, FBXO7, FBXW7, FEZ1, FEZ2, FLCN, FOXK1, FOXK2, FOXO1, FOXO3, FTH1, FTL, FYCO1, FZD5, GAPDH, GATA4, GBA1, GFAP, GNAI3, GOLGA2, GPR137, GPR137B, GPSM1, GSK3A, GSK3B, HAX1, HDAC6, HERC1, HGF, HIF1A, HMGB1, HMOX1, HSP90AA1, HSPA8, HSPB1, HSPB8, HTR2B, HTRA2, HTT, HUWE1, IFI16, IFNG, IKBKG, IL10, IL10RA, IL4, IRGM, ITPR1, KAT5, KAT8, KDM4A, KDR, KEAP1, KIF25, KLHL22, KLHL3, LACRT, LAMP1, LAMP2, LAMP3, LAMTOR1, LAMTOR2, LAMTOR3, LAMTOR4, LAMTOR5, LARP1, LEP, LEPR, LGALS8, LRRK2, LRSAM1, LZTS1, MAP1LC3A, MAP1LC3B, MAP1LC3C, MAP3K7, MAPK15, MAPK3, MAPK8, MAPT, MCL1, MEFV, MET, MFN2, MFSD8, MID2, MLST8, MT3, MTCL1, MTCL2, MTCL3, MTDH, MTM1, MTMR3, MTMR4, MTMR8, MTMR9, MTOR, NCOA4, NEDD4, NLRP6, NOD1, NOD2, NPC1, NPRL2, NRBP2, NUPR1, OPTN, ORMDL3, OSBPL7, PAFAH1B2, PARK7, PHB2, PHF23, PIK3C2A, PIK3C3, PIK3CA, PIK3CB, PIK3R2, PIM2, PINK1, PIP4K2A, PIP4K2B, PIP4K2C, PJVK, PLEKHF1, PLK2, PLK3, POLDIP2, PRKAA1, PRKAA2, PRKAB1, PRKAB2, PRKACA, PRKAG1, PRKAG2, PRKAG3, PRKD1, PRKN, PSAP, PTPN22, PYCARD, QSOX1, RAB39B, RAB3GAP1, RAB3GAP2, RAB7A, RAB8A, RALB, RASIP1, RB1CC1, RETREG1, RETREG3, RHEB, RIPK2, RMC1, RNF152, RNF41, RNF5, ROCK1, RPTOR, RRAGA, RRAGB, RRAGC, RRAGD, RUBCN, RUFY4, SCFD1, SCOC, SEC22B, SESN1, SESN2, SESN3, SH3BP4, SH3GLB1, SIRT1, SIRT2, SLC38A9, SMCR8, SMG1, SNCA, SNRNP70, SNX32, SNX5, SNX6, SPTLC1, SPTLC2, SQSTM1, SREBF1, SREBF2, STAT3, STBD1, STING1, STK11, STUB1, SUPT5H, SVIP, SYNPO2, TAB2, TAB3, TBC1D14, TBC1D25, TBK1, TEX264, TFEB, TICAM1, TIGAR, TLK2, TMEM150A, TMEM150B, TMEM150C, TMEM39A, TMEM39B, TMEM59, TOMM7, TP53, TP53INP1, TP53INP2, TPCN1, TPCN2, TREM2, TRIB3, TRIM13, TRIM14, TRIM21, TRIM22, TRIM27, TRIM34, TRIM38, TRIM5, TRIM6, TRIM65, TRIM68, TRIM8, TRIML1, TRIML2, TSC1, TSC2, TSPO, UBA5, UBQLN1, UBQLN2, UBQLN4, UCHL1, UFC1, UFL1, UFM1, ULK1, USP10, USP13, USP30, USP33, USP36, UVRAG, VDAC1, VPS13C, VPS13D, VPS26A, VPS26B, VPS35, WAC, WASHC1, WDFY3, WDR24, WDR41, WDR6, WDR81, WIPI2, ZC3H12A, ZKSCAN3, ZMPSTE24

Column: mmc1.xlsx-Table_S1-Unnamed_5
Genes (94): AIFM1, ALOX15, BAX, BCL2, BID, BIRC2, BIRC3, CAMK2B, CAPN1, CAPN2, CASP1, CASP8, CFLAR, CHMP1A, CHMP2A, CHMP2B, CHMP4A, CHMP4B, CHMP4C, CHMP5, CHMP6, CHMP7, CYBB, CYLD, DNM1L, EIF2AK2, FADD, FAF1, FAS, FASLG, FTH1, FTL, GLUD1, GLUD2, HMGB1, HSP90AA1, IFNAR1, IFNAR2, IFNB1, IFNG, IFNGR1, IFNGR2, IL1A, IL1B, IL33, IRF9, JAK1, JAK2, JAK3, MAPK8, MLKL, NLRP3, PARP1, PGAM5, PLA2G4A, PPIA, PPID, PYCARD, RBCK1, RIPK1, RIPK3, RNF31, SHARPIN, SMPD1, SPATA2, SQSTM1, STAT1, STAT2, STAT3, STAT4, STAT5A, STAT5B, STAT6, TICAM1, TLR3, TLR4, TNF, TNFAIP3, TNFRSF10A, TNFRSF10B, TNFRSF1A, TNFSF10, TRADD, TRAF2, TRAF5, TRPM7, TYK2, USP21, VDAC1, VDAC2, VDAC3, VPS4A, XIAP, ZBP1

Column: mmc1.xlsx-Table_S1-Unnamed_6
Genes (19): ATP7A, ATP7B, CDKN2A, DBT, DLAT, DLD, DLST, FDX1, GCSH, GLS, LIAS, LIPT1, LIPT2, MTF1, NFE2L2, NLRP3, PDHA1, PDHB, SLC31A1

Column: mmc1.xlsx-Table_S1-Unnamed_7
Genes (6): ADPRS, AIFM1, HSPA1A, MIF, OGG1, RNF146

Column: mmc1.xlsx-Table_S1-Unnamed_8
Genes (12): ATG5, ATG7, BECN1, CDC42, CDH1, CTNNA1, CYBB, MYH14, RHOA, RNF146, RUBCN, UVRAG

Column: mmc1.xlsx-Table_S1-Unnamed_9
Genes (7): CAMP, ELANE, MIA, MMP1, MPO, PADI4, SLC8A1

Column: mmc1.xlsx-Table_S1-Unnamed_10
Genes (219): ABCA2, ABCB9, ACP2, ACP5, ADGRE2, AGA, AP1B1, AP1G1, AP1M1, AP1M2, AP1S1, AP1S2, AP1S3, AP3B1, AP3B2, AP3D1, AP3M1, AP3M2, AP3S1, AP3S2, AP4B1, AP4E1, AP4M1, AP4S1, ARF1, ARL8B, ARSA, ARSB, ARSG, ASAH1, ATP10B, ATP13A2, ATP6AP1, ATP6V0A1, ATP6V0A2, ATP6V0A4, ATP6V0B, ATP6V0C, ATP6V0D1, ATP6V0D2, ATP6V1H, BLK, BLOC1S1, BLOC1S2, BORCS5, BORCS6, BTK, CBL, CD164, CD300A, CD63, CD68, CD84, CHGA, CLN3, CLN5, CLNK, CLTA, CLTB, CLTC, CLTCL1, CLU, CPLX2, CTNS, CTSA, CTSB, CTSC, CTSD, CTSE, CTSF, CTSG, CTSH, CTSK, CTSL, CTSO, CTSS, CTSV, CTSW, CTSZ, DEF8, DNASE2, DNASE2B, ENTPD4, FER, FERRY3, FES, FGR, FLCN, FOXF1, FTH1, FTL, FUCA1, GAA, GAB2, GALC, GALNS, GATA2, GBA1, GCC2, GGA1, GGA2, GGA3, GLA, GLB1, GM2A, GNPTAB, GNPTG, GNS, GUSB, HDAC6, HEXA, HEXB, HGS, HGSNAT, HMOX1, HPS6, HSPA8, HYAL1, IDS, IDUA, IGF2R, IL13, IL13RA2, IL4, IL4R, KIF1B, KIT, KXD1, LAMP1, LAMP2, LAMP3, LAMTOR1, LAPTM4A, LAPTM4B, LAPTM5, LAT, LAT2, LGALS9, LGMN, LIPA, LRRK2, LYN, M6PR, MAN2B1, MANBA, MAP1LC3A, MAP6, MCOLN1, MFSD8, MILR1, MRGPRX2, MT3, MYH9, NAGA, NAGLU, NAGPA, NAPSA, NCOA4, NDEL1, NEDD4, NEU1, NPC1, NPC2, NR4A3, PDPK1, PIK3C3, PIK3CD, PIK3CG, PIP4K2A, PIP4K2B, PIP4P1, PLA2G15, PLA2G3, PLEKHM1, PLEKHM2, PPT1, PPT2, PSAP, PSAPL1, PTGDR, PTGDS, RAB34, RAB3A, RAB7A, RAC2, RUBCNL, S100A13, SCARB2, SGSH, SLC11A1, SLC11A2, SLC17A5, SMPD1, SNAP23, SNAPIN, SNX16, SNX4, SORL1, SORT1, SPAG9, SPHK2, SQSTM1, STXBP1, STXBP2, SUMF1, SYK, SYTL4, TCIRG1, TFEB, TMEM106B, TPP1, TSLIG3A, UNC13D, VAMP7, VAMP8, VPS33A, VPS33B, VPS4A, ZFYVE16

Column: mmc1.xlsx-Table_S1-Unnamed_11
Genes (6): CA9, CHUK, IKBKB, IKBKG, NFKB1, RELA

Column: mmc1.xlsx-Table_S1-Unnamed_13
Genes (23): AGER, CDK6, CSF3, CTSG, CXCL1, CXCL8, ELANE, GSDMD, HMGB1, MMP9, MPO, MYD88, NOX1, NOX3, NOX4, PADI4, PLA2G7, PRKCA, PRKCB, PRKCZ, PRTN3, TGFB1, TLR2

Column: mmc1.xlsx-Table_S1-Unnamed_14
Genes (34): ATG5, BAX, CALR, CASP1, CASP8, CD4, CD8A, CD8B, CXCR3, EIF2AK3, ENTPD1, FOXP3, HMGB1, HSP90AA1, IFNA1, IFNB1, IFNG, IFNGR1, IL10, IL17A, IL17RA, IL1B, IL1R1, IL6, LY96, MYD88, NLRP3, NT5E, P2RX7, PDIA3, PIK3CA, PRF1, TLR4, TNF

Column: mmc1.xlsx-Table_S1-Unnamed_15
Genes (321): ABHD2, ABHD4, ABL1, ADCY10, AFP, AKT1, AKT2, AKT3, ANGPTL2, ANGPTL4, ANKRD13C, ANXA5, APOBEC3G, AR, ARHGEF7, ATF4, BAD, BAG1, BAK1, BAX, BCAR1, BCL2, BCL2L1, BCL2L11, BCL2L15, BDNF, BID, BIRC3, BIRC5, BMF, BMP6, BNIP3, BNIP3L, BRAF, BRCA2, BRMS1, BSG, BST2, CALR, CASP10, CASP3, CASP6, CASP8, CASP9, CAV1, CBL, CCAR2, CCDC178, CCN1, CCN2, CCN6, CCND1, CCR7, CD151, CD24, CD36, CD44, CD63, CDCP1, CDH1, CDH2, CDH3, CDK11A, CDK11B, CDKN1A, CDKN1B, CDKN2A, CDKN3, CEACAM1, CEACAM3, CEACAM5, CEACAM6, CEBPB, CEMIP, CFLAR, CHEK2, CLDN1, CLU, COL13A1, COL4A2, CPEB2, CPT1A, CRYAB, CSNK2A1, CSPG4, CTNNB1, CTNND1, CTTN, CXCL12, CXCL8, CXCR4, CYCS, DAP3, DAPK1, DAPK2, DOCK1, E2F1, EDA2R, EDIL3, EEF1A1, EEF2K, EGF, EGFR, EIF2AK3, ELANE, ELK1, EPHA2, EPHB6, ERBB2, ETV4, EZH2, FADD, FAS, FASLG, FASN, FGF2, FN1, GDF2, GLI2, GLO1, GLUD1, GRHL2, HAVCR2, HGF, HIF1A, HK2, HMCN1, HMGA1, HMOX1, HRAS, HRC, HSP90B1, HTRA1, IFI27, IGF1, IGF1R, IL17A, IL1RAP, IL6, ILK, INHBB, IQGAP1, ITGA2, ITGA3, ITGA4, ITGA5, ITGA6, ITGA8, ITGAV, ITGB1, ITGB3, ITGB4, ITPRIP, KDM3A, KDR, KL, KLF12, KRAS, LAMA3, LAMB3, LAMC2, LATS1, LGALS1, LGALS3, LMO3, LPAR1, LRP1, LTB4R2, LTF, MAP2K1, MAPK1, MAPK11, MAPK3, MAPK8, MAVS, MCL1, MDM2, MEGF11, MET, MGAT5, MMP11, MMP13, MMP2, MMP9, MNX1, MSLN, MTA1, MTDH, MTOR, MUC1, MYBBP1A, MYC, MYH9, MYO5A, NAT1, NFE2L2, NOTCH1, NOTCH3, NOX4, NQO1, NRAS, NTF3, NTRK1, NTRK2, OLFM3, PAK1, PAK2, PAK3, PAK4, PARP1, PBK, PDCD4, PDGFB, PDGFRB, PDK4, PHLDA2, PIK3CA, PIK3CB, PIK3CG, PIK3R1, PIK3R2, PIK3R3, PIN1, PLAT, PLAU, PLAUR, PLG, PLK1, PPARG, PPP1R13B, PPP2CA, PPP2R1A, PPP2R2A, PPP2R2D, PPP2R5A, PRDX4, PRKACA, PRKCA, PRKCI, PRKCQ, PRP4K, PTEN, PTGS2, PTHLH, PTK2, PTK2B, PTK6, PTPN1, PTPN11, PTRH2, PYCARD, RAC1, RAD9A, RAF1, RANBP9, RB1, RBL2, RELA, RHOA, RHOB, RHOG, RIPK1, ROCK1, RPS6KB1, S100A4, SATB1, SDCBP, SEMA7A, SERPINA1, SESN1, SESN2, SESN3, SFN, SHC1, SIK1, SIK2, SIRPA, SIRT1, SIRT3, SKP2, SLC2A1, SMAD4, SNAI2, SOD2, SP1, SPIB, SPINK1, SRC, STAT3, STK11, TCF7L2, TGFB1, THBS1, TIMP1, TLE1, TLE5, TLN1, TLR3, TNFRSF10B, TNFRSF12A, TNFRSF1A, TNFSF10, TP53, TPM1, TRAF2, TRIM31, TSG101, TUBB3, TWIST1, UBE2C, VEGFA, VPS37A, VTN, XIAP, YAP1, YWHAZ, ZBTB7A, ZEB1, ZEB2, ZNF304, ZNF32

Column: mmc1.xlsx-Table_S1-Unnamed_16
Genes (65): ADGRG1, AKT1, ATF6, ATP23, CAMK2B, CASP3, CASP4, CASP7, CASP9, CCR4, CDK4, CDKN3, CFD, CSF1, CTDSP2, DDIT3, DSTYK, EIF2S1, ERN1, G6PC2, GPR15, GPR153, HACD2, HSPA5, HSPB8, IGF1R, INSRR, ITPR3, LCK, LPAR1, MAP2K2, MAPK1, MAPK14, MAPK8, MARK4, MCU, MKNK2, MYLK, NFKB1, NT5C, PDCD5, PDCD6IP, PEBP1, PHB1, PI4KB, PLPP2, PPP3CA, PRAG1, PRKACG, PRKAG3, RGR, RNF181, RYR1, RYR2, SSTR3, SSTR5, TAAR5, TAAR9, TNFRSF19, TNK2, TP53, UBE2U, UQCRC1, USP10, XBP1

Column: mmc1.xlsx-Table_S1-Unnamed_17
Genes (7): ARF6, CSNK2A1, GIT1, MET, MTOR, PFKFB3, RAC1

Column: mmc1.xlsx-Table_S1-Unnamed_18
Genes (23): AR, AURKA, CTNNA1, CTTN, CXCL8, DIAPH1, EZR, FOXO1, GZMB, KIF2C, LPAR2, MAP1LC3A, MCOLN1, MRTFA, MTOR, MTUS2, PCK2, PIKFYVE, PTK2, RHOA, ROCK1, TNFSF10, TP53

Column: mmc1.xlsx-Table_S1-Unnamed_19
Genes (16): ACTB, ACTN4, CAPZB, CD2AP, DECR1, DSTN, FLNA, FLNB, INF2, IQGAP1, MYH10, MYH9, MYL6, PDLIM1, SLC7A11, TLN1

Column: mmc1.xlsx-Table_S2-Table_S2_Univariate_Cox_regression_analysis_identified_prognosis-related_PCDRGs_in_PCa
Genes (33): AFP, BIRC5, CCDC178, CCN6, CD38, CDKN3, CHMP4C, DDIT4, E2F2, EZH2, GGCT, IRF9, KIF2C, LGALS3, LPAR1, MAPK8IP2, MAZ, MELK, MMP11, NOX4, NUPR1, PAK5, PBK, PDCD6, PLK1, PTGS2, RPL26, SRPX, TNK2, TP63, TRIB3, TUBB3, UBE2C
